Paper: PMC7255018
Gene lists read by software from the paper's tables and supplementary files (Rummagene). Names were converted to human gene symbols, whatever the organism studied; row order is not kept.

Column: thnov10p6136.nxml--Anti-mouse_antibodies; thnov10p6136.nxml--Unnamed_4
Caption: Frozen sections were stained for **1**  List of primary and secondary antibodiesAntigenCD34CD31CD54CD146CD105CD102CtrlGoat anti-mouse
Genes (5): CD34, ICAM1, ICAM2, MCAM, PECAM1
